Gene lists read by software from the paper's tables and supplementary files (Rummagene). Names were converted to human gene symbols, whatever the organism studied; row order is not kept.

Genes (71): ACTG1 AFDN APC BAIAP2L1 CDH1 CDH24 CDH3 CEP43 CLASP1 CLN3 CORO1A CSF1 CTNNA2 CTNND1 DCHS1 DOCK5 DOCK7 DSCAML1 DSP EPS8 EZR FBXO5 FLNA GSK3B HMOX1 HSPD1 IGF1R ITGA11 ITGA5 JUP KANK2 LIMCH1 MAPK1 MAPK14 MISP MYH9 MYL12A NHERF1 PAK2 PAK4 PDLIM5 PHLDB2 PKN2 PKN3 PPP1R12A PRKAR1A PRKCA PXN RNF20 RPS3 RTN4 SACK1H SCRIB SHTN1 SLIT2 SLK SP100 SPECC1L STK10 STRAP STXBP3 TBXA2R TJP1 TJP2 TMEM8B TMOD3 TRIOBP TTBK2 VCL VWF ZMYND8
Column: v1.xml-Table_1-Cluster_1

Genes (47): ACTG1 AFDN APC CDH1 CEP43 CLASP1 CLN3 CSF1 CTNNA2 DCHS1 DOCK5 DOCK7 EZR FBXO5 FLNA HMOX1 IGF1R ITGA11 ITGA5 JUP KANK2 LIMCH1 MAPK1 MAPK14 MISP MYH9 NHERF1 PAK2 PHLDB2 PKN2 PKN3 PRKCA PXN RNF20 RTN4 SACK1H SCRIB SHTN1 SLIT2 SLK SP100 STK10 STRAP TBXA2R TJP1 TTBK2 ZMYND8
Column: v1.xml-Table_1-Cluster_1_-_Adh_Migr

Genes (14): APC CDH3 CLASP1 DOCK5 EPS8 EZR FLNA ITGA5 MYH9 NHERF1 PAK2 RNF20 SCRIB STRAP
Column: v1.xml-Table_1-Regulated_by_PP1_alpha

Paper: PMC8220868
